Paper: PMC1829176
Source: Rummagene, which extracts columns of genes from supplementary tables. Genes are given as human symbols even where the study used another organism, and not in the table's order.

Column: pone.0000335.s002.xls-richclub_table-human_ortholog_s
Caption: of the parasitic invasion (Detailed information about the different layers can be found in **Table S2**)  Layers in the interactome of P. falciparum. This file contains information about the proteins in the different layers of the interactome of P. falciparum.(0.31 MB XLS)  Click here for additional data file
Genes (874): AARS1 ABCB1 ABCB10 ABCE1 ABCF3 ABCG4 ABT1 ACAT1 ACO1 ACSL1 ACSS1 ACTR1A ADA ADSS2 AGFG1 AHCY AHSA1 AIMP1 AK2 AKTIP ALAD ALAS2 ALDOC ALKBH8 ALLC ALS2 AMMECR1 AMPD2 AMT ANAPC10 ANP32B AP1B1 AP1G1 AP1M1 AP1S2 AP4E1 AQP10 AQR ARCN1 ARF1 ARHGAP1 ARIH1 ARL1 ASF1B ASMTL ATG3 ATG7 ATP2A2 ATP5F1A ATP5F1B ATP5F1C ATP6V0A1 ATP6V0B ATP6V0C ATP6V0D1 ATP6V1A ATP6V1B2 ATP6V1C2 ATP6V1D ATP6V1E1 ATP6V1F ATP6V1H ATP9B AURKC AZIN2 B3GNT5 BCAS2 BLM BMS1 BOLA2B BRF1 BRIP1 BRIX1 BTF3L4 BUD13 BUD31 BYSL CACTIN CACYBP CALU CAMK1D CAMK2D CAP1 CAPN10 CAPZA1 CAPZB CARNMT1 CCT2 CCT3 CCT4 CCT5 CCT6A CCT7 CCT8 CDC40 CDC5L CDC6 CDIPT CDK2 CELF2 CERS2 CETN2 CFAP299 CFL1 CHD1 CHMP2A CHMP4B CHMP5 CHPT1 CHURC1-FNTB CIAO1 CIAO2B CLK2 CLPX CLTCL1 CNOT3 CNOT6 CNOT8 CNOT9 COPA COPB1 COPB2 COPG1 COPS2 COPZ1 CORO1C CPOX CPS1 CPSF3 CS CSE1L CSNK2A1 CSTF1 CSTF3 CTPS1 CTSZ CUL1 CWC22 CYB5A CYCS DAAM2 DARS1 DBT DCAF13 DCAKD DCPH1 DCTN5 DDX10 DDX17 DDX18 DDX23 DDX27 DDX39B DDX41 DDX46 DDX54 DDX56 DDX6 DENR DESI1 DGKE DHODH DHX15 DHX37 DHX38 DHX8 DIAPH3 DIMT1 DIS3 DKC1 DLD DLST DMAP1 DMC1 DNAJA1 DNAJB4 DNAJB6 DNAJC16 DNAJC2 DNAJC25 DNAJC8 DNM1L DOHH DPH5 DPM1 DRC2 DRG1 DSPP DTD1 DUSP12 DYNC1H1 DYNC1I2 DYNLL1 DYNLRB2 DYNLT1 EARS2 EDF1 EEF1A1 EEF2 EIF2B1 EIF2B2 EIF2B4 EIF2S1 EIF2S2 EIF2S3 EIF3A EIF3B EIF3C EIF3D EIF3E EIF3I EIF3K EIF3L EIF4A1 EIF4A3 EIF4E2 EIF5 EIF5A EIF5B ELAC1 ELOVL6 ELP3 EMG1 ENO2 ENTPD1 EPRS1 ERCC1 ERCC2 ERCC3 ERCC5 ERO1A ESF1 ETF1 ETNK1 EXOSC2 EXOSC3 EXOSC4 EXOSC7 EXOSC9 FAF2 FAM133A FAM50B FARSA FARSB FBL FDPS FDX1 FECH FEN1 FHIT FKBP5 FLAD1 FTSJ1 FTSJ3 FZR1 GABARAPL2 GAPDH GARS1 GCH1 GCLC GDI2 GET3 GFER GFM1 GFPT1 GID8 GK GLRX3 GLUD2 GMPPB GNL2 GOLGA4 GOLGB1 GOLT1B GOT2 GPBP1 GPD1L GPD2 GPI GPN2 GPN3 GRPEL1 GRWD1 GSK3B GSPT2 GTF2B GTF2H2 GTPBP4 GUF1 H2AX H2AZ1 HACD1 HACL1 HAGH HARS1 HDAC2 HELLS HEMK2 HIBCH HINT1 HLTF HOOK1 HORMAD2 HPRT1 HSD17B12 HSP90AA1 HSPA4 HSPA5 HSPA8 HSPA9 HSPD1 HSPE1 IARS1 IDH2 IGBP1 IMP3 IMP4 IMPDH1 IPO5 IRAK4 ISCA2 ISCU ISG20 ISYNA1 ITPA KARS1 KAT8 KCNAB2 KDELR2 KIF11 KIF19 KIF2C KLHDC3 KLHDC4 KLHL18 KPNA6 KPNB1 KRI1 KRR1 LARS1 LDHC LETM1 LIAS LIAT1 LIG1 LIPF LIPT1 LONP1 LPIN2 LSG1 LSM3 LSM4 LSM5 LSM6 LSM7 LSM8 LTA4H LTV1 LUC7L3 MAEA MAK16 MAPK15 MAPRE1 MAT2A MCM2 MCM3 MCM5 MCM6 MCM7 MCTS2 MED31 MEMO1 METAP1 METAP2 METTL14 METTL17 METTL2A METTL3 MFAP1 MMP24OS MNAT1 MOCS3 MON1A MPC1 MPHOSPH10 MRPL11 MRPL15 MRPL17 MRPL2 MRPL3 MRPS12 MRTO4 MSH2 MSH6 MTG1 MTIF2 MTREX MYG1 MYO5B NAA10 NAA15 NAA20 NACAD NAP1L1 NARS2 NAT10 NCBP2 NDUFAB1 NEK2 NEK4 NEMF NIP7 NKAP NLE1 NLN NMD3 NOL10 NOP2 NOP56 NOP58 NOVA2 NPLOC4 NSA2 NSF NTHL1 NUDT2 NUTF2 OAT OGDHL OLA1 ORC2 OSBPL2 OSGEP OXR1 PA2G4 PABPC1 PABPN1 PANK2 PAPOLG PCID2 PCNA PCYT1B PDCD11 PDCD2 PDCL2 PDE12 PDHA2 PDHB PDIA4 PDIA6 PES1 PFDN2 PGAM2 PGD PGK1 PGM3 PGP PHB1 PIGC PIGK PIP5K1B PITPNC1 PITRM1 PKM PLAA PLCL2 PLPBP PLRG1 PMM2 PMPCA PMPCB PMS2 PNO1 POC1A POLA1 POLA2 POLD1 POLD2 POLE POLE2 POLR1A POLR1B POLR1C POLR1D POLR2A POLR2B POLR2C POLR2E POLR2F POLR2G POLR2H POLR2I POLR2J POLR2L POLR3A POLR3B POLR3H POLR3K POP4 PPA1 PPCDC PPIB PPIH PPIL4 PPIP5K1 PPM1B PPP1R7 PPP2R1B PPP3CA PPP3R2 PPP4C PPP5C PPP6C PRDX3 PRDX5 PRG4 PRIM1 PRIM2 PRKACG PRKAR1A PRKG1 PRMT5 PRMT8 PRP4K PRPF18 PRPF19 PRPF31 PRPF38A PRPF38B PRPF40A PRPF6 PRPF8 PRPS2 PSMA1 PSMA2 PSMA3 PSMA4 PSMA5 PSMA6 PSMA7 PSMB1 PSMB2 PSMB4 PSMB5 PSMB6 PSMB7 PSMC1 PSMC2 PSMC3 PSMC4 PSMC5 PSMC6 PSMD1 PSMD12 PSMD13 PSMD14 PSMD2 PSMD3 PSMD4 PSMD6 PSMD7 PSMD8 PSMD9 PSME3 PTBP2 PTCHD1 PTP4A2 PTPA PTPRA PUS1 PWP1 PYCR3 QARS1 RAB11A RAB1A RAB2A RAB43 RAB5A RAB6A RAB7A RABGGTB RAD23A RAD50 RAD51 RAD54L RAN RANBP1 RARS1 RBBP7 RBM19 RBM22 RBM34 RBM39 RBMX2 RBX1 RCL1 RDH12 REEP2 REEP6 RFC1 RFC2 RFC3 RFC4 RFC5 RIOK2 RMND1 RNF113A RNGTT RNMT RPA1 RPF1 RPF2 RPL10A RPL13 RPL13A RPL18 RPL18A RPL19 RPL23 RPL24 RPL27 RPL27A RPL3 RPL31 RPL32 RPL34 RPL35 RPL35A RPL36 RPL4 RPL5 RPL6 RPL7A RPL8 RPLP0 RPLP1 RPLP2 RPS10 RPS11 RPS13 RPS14 RPS15 RPS15A RPS16 RPS19 RPS20 RPS23 RPS24 RPS3 RPS3A RPS4X RPS5 RPS6 RPS7 RPS8 RPS9 RPSA RRM1 RRM2B RRP36 RRP9 RRS1 RSL24D1 RTF2 RUVBL1 RUVBL2 SAMD15 SAR1A SARS1 SART1 SBDS SCCPDH SCD SCFD1 SDAD1 SDHA SDHB SEC11C SEC13 SEC23A SEC24A SEC31B SEC61A1 SEC61G SEC63 SEL1L SET SF1 SF3A1 SF3A2 SF3A3 SF3B1 SF3B2 SF3B3 SF3B4 SHMT2 SIRT5 SKP1 SLC11A2 SLC16A14 SLC20A2 SLC25A28 SLC25A3 SLC26A11 SLC2A1 SLC30A8 SLC35B1 SLC35E2B SLC38A6 SLU7 SMARCA5 SMC1A SMC2 SMC3 SMC4 SMC5 SMC6 SMURF2 SNAP25 SND1 SNIP1 SNRNP200 SNRNP70 SNRPA SNRPD1 SNRPD2 SNRPD3 SNRPF SNRPG SNRPN SNU13 SNW1 SORL1 SPAG16 SPCS3 SPO11 SPTLC2 SRM SRP19 SRP54 SRPK1 SRPRB SRRM1 SRRM2 SRSF1 SRSF4 SSRP1 ST13 STIP1 STK16 STT3B STX16 STX1A STX5 STXBP1 SUCLG1 SUMO3 SUPT16H SUPT5H SYVN1 TARS1 TBC1D5 TBCB TBPL2 TCEA1 TCERG1 TCP1 THG1L TIMM10 TIMM17B TIMM9 TM9SF4 TMCO4 TMED2 TMED9 TMEM41A TMEM87B TMX3 TOP1MT TOP2B TOP3A TP53RK TPI1 TPT1 TRA2B TRAP1 TRAPPC2 TRAPPC3 TRAPPC4 TRAPPC5 TRAPPC6B TRIP13 TRMT1 TRMT10A TRMT11 TRMT112 TRMT61A TRMU TSLIG1 TSR1 TTLL1 TTN TUBB2B TUBG1 TUBGCP4 TUFM TVP23B TXNDC9 TXNL4A TYMS TYW1 U2AF1 U2AF2 U2SURP UBA1 UBA2 UBC UBE2B UBE2D4 UBE2G1 UBE2I UBE2K UBE2M UBE2N UBE2V2 UBE2W UBE4A UBXN2A UCHL3 UCHL5 UFD1 UNG UPF1 URM1 USP14 USP15 USP5 UTP3 VAC14 VAPA VBP1 VCP VPS18 VPS26A VPS29 VPS33A VPS35 VPS45 VPS4B VPS72 VWDE WARS1 WDR26 WDR3 WDR33 WDR36 WDR45B WRAP53 XPNPEP1 XPO1 XPR1 XRN2 YARS1 YARS2 YEATS4 YJU2 YKT6 YPEL2 YWHAE ZC3H13 ZDHHC14 ZMAT2 ZNF57 ZPR1

Column: pone.0000335.s001.xls-plasmo_combined_ppi_annotated-human_ortholog_s
Caption: initially found mixed rich-club signal weakly prevails (All protein interactions can be found in **Table S1**)  Protein interactions in P. falciparum. This file contains all the protein interactions in P. falciparum used in this study.(0.84 MB XLS)  Click here for additional data file
Genes (608): AARS1 ABCF3 ABCG4 ACAT1 ACO1 ACTR1A ADAT2 ADSS2 AGFG1 AHCY AHSA1 AIMP1 AK2 ALAD ALDOC ALKBH8 ALLC ALS2 ANAPC10 ANP32B AP1B1 AP1G1 AP1M1 ARCN1 ARHGAP1 ASF1B ASMTL ATG7 ATP5F1A ATP5F1B ATP5F1C ATP6V0A1 ATP6V0B ATP6V0C ATP6V0D1 ATP6V1A ATP6V1C2 ATP6V1D ATP6V1E1 ATP6V1F ATP6V1H ATP9B AZIN2 B3GNT5 BCAS2 BLM BMS1 BRIX1 BTF3L4 BUD13 BYSL CACTIN CALU CAP1 CAPN10 CAPZA1 CAPZB CARNMT1 CCT2 CCT3 CCT4 CCT5 CCT6A CCT7 CDC40 CDC6 CDK2 CERS2 CETN2 CFAP299 CFL1 CHD1 CHMP2A CHMP4B CIAO1 CLK2 CLTCL1 CNOT3 CNOT8 CNOT9 COPA COPB1 COPB2 COPG1 COPS2 COPZ1 CORO1C CPS1 CPSF3 CS CSE1L CSNK2A1 CSTF1 CSTF3 CTNNBL1 CTPS1 CWC22 CYCS CZIB DAAM2 DBT DCAF13 DDX10 DDX17 DDX18 DDX41 DDX46 DDX54 DDX56 DDX6 DENR DESI1 DGKE DHX15 DHX37 DHX38 DHX8 DIAPH3 DIMT1 DIS3 DKC1 DLD DLST DMAP1 DMC1 DNAJA1 DNAJB4 DNAJC2 DNAJC8 DNM1L DNPEP DPH6 DRC2 DSPP DYNC1H1 DYNC1I2 DYNLL1 DYNLRB2 DYNLT1 EARS2 EEF1A1 EEF2 EIF2B1 EIF2B2 EIF2B4 EIF2S1 EIF2S3 EIF3A EIF3B EIF3C EIF3E EIF3I EIF3K EIF3L EIF4A1 EIF4E2 EIF5 EIF5A EIF5B ELOVL6 ELP3 EMG1 ENO2 ENTPD1 ERCC1 ERCC2 ERCC3 ERCC5 ERH ERO1A ESF1 ETF1 ETNK1 EXOSC2 EXOSC3 EXOSC4 EXOSC7 EXOSC9 FARSB FBL FDPS FEN1 FKBP5 FLAD1 FTSJ1 FTSJ3 GABARAPL2 GAPDH GARS1 GCH1 GDI2 GET3 GFPT1 GID8 GMPPB GOLGA4 GOLGB1 GOT2 GPI GRPEL1 GSK3B GSPT2 GSR GTF2B GTF2H2 GTPBP4 GUF1 H2AX H2AZ1 HDAC2 HELLS HEMK2 HIBCH HINT1 HLTF HOOK1 HORMAD2 HSD17B12 HSP90AA1 HSPA4 HSPA5 HSPA8 HSPA9 HSPD1 HSPE1 IMP3 IMP4 IMPDH1 IPO5 ISG20 ISYNA1 KARS1 KDELR2 KIF11 KIF19 KLHDC3 KLHDC4 KPNA6 KPNB1 KRI1 KRR1 LDHC LETM1 LPIN2 LSG1 LSM3 LSM5 LSM7 LSM8 LTA4H LUC7L3 MAEA MAPK15 MAT2A MCM2 MCM3 MCM5 MCM6 MCM7 MED31 METAP1 METTL2A METTL3 MFAP1 MMP24OS MOCS3 MPHOSPH10 MRPL11 MRPL15 MRPL17 MSH2 MSH6 MYO5B NAA15 NADSYN1 NAP1L1 NAT10 NEK2 NEMF NIP7 NLN NMD3 NOL10 NOP2 NOP56 NOP58 NPLOC4 NSA2 NSF OAT OGDHL ORC2 OSBPL2 PA2G4 PAPOLG PCNA PCYT1B PDCD2 PDE12 PDHB PDIA4 PDIA6 PES1 PFDN2 PGAM2 PGK1 PGM3 PHB1 PIGC PIGK PIP5K1B PITPNC1 PITRM1 PKM PLAA PLRG1 PMM2 PMPCB PMS2 PNO1 POC1A POLA1 POLA2 POLD1 POLE POLE2 POLR1A POLR1B POLR1C POLR1D POLR2A POLR2B POLR2C POLR2E POLR2F POLR2G POLR2H POLR2I POLR2J POLR3A POLR3B POLR3H PPA1 PPM1B PPP3CA PPP3R2 PPP4C PPP5C PPP6C PRDX5 PRG4 PRIM2 PRKAR1A PRKG1 PRMT5 PRMT8 PRP4K PRPF18 PRPF19 PRPF31 PRPF38B PRPF40A PRPF6 PRPF8 PRPS2 PSMA1 PSMA2 PSMA3 PSMA5 PSMA6 PSMB1 PSMB2 PSMB4 PSMB5 PSMB6 PSMB7 PSMC1 PSMC2 PSMC3 PSMC4 PSMC5 PSMC6 PSMD1 PSMD12 PSMD13 PSMD14 PSMD2 PSMD3 PSMD4 PSMD6 PSMD7 PSMD8 PSMD9 PSME3 PTP4A2 PTPA PTPRA PUS1 PWP1 PYCR3 QARS1 RAB1A RAB43 RAB6A RABGGTB RAD23A RAD50 RAD51 RAD54L RAN RANBP1 RBBP7 RBM19 RBM22 RBM34 RBM39 RBMX2 RBX1 RCL1 REEP6 RFC1 RFC2 RFC3 RFC4 RFC5 RHBDF2 RIOK2 RNF113A RNGTT RNMT RPA1 RPF2 RPL10A RPL13 RPL19 RPL22 RPL23 RPL24 RPL3 RPL30 RPL32 RPL34 RPL35 RPL35A RPL4 RPL5 RPL7A RPL8 RPLP0 RPLP1 RPLP2 RPS10 RPS11 RPS19 RPS2 RPS20 RPS24 RPS3 RPS3A RPS4X RPS5 RPS6 RPS7 RPS8 RPS9 RPSA RRM1 RRM2B RRS1 RTF2 RUVBL1 RUVBL2 SARS1 SART1 SBDS SCO1 SDAD1 SDHB SEC13 SEC23A SEC24A SEC31B SEC61A1 SEC63 SEL1L SEPSECS SET SF3A2 SF3A3 SF3B1 SF3B2 SF3B3 SF3B4 SIRT5 SKP1 SLC16A14 SLC20A2 SLC26A11 SLC35E2B SLU7 SMARCA5 SMC1A SMC2 SMC3 SMC4 SMURF2 SNAP25 SND1 SNIP1 SNRNP200 SNRNP70 SNRPA SNRPD2 SNRPD3 SNRPF SNRPG SNRPN SNU13 SNW1 SORL1 SPAG16 SPTLC2 SRM SRP19 SRPK1 SRPRB SRRM1 SRSF4 SSRP1 ST13 STIP1 STK16 STX16 STX1A STX5 SUMO3 SUPT16H TBC1D5 TBPL2 TCEA1 TCP1 THG1L TIMM10 TIMM9 TM9SF4 TMED2 TMEM41A TOP1MT TOP2B TP53RK TPT1 TRAP1 TRAPPC2 TRAPPC3 TRAPPC4 TRAPPC5 TRAPPC6B TRMT1 TRMT10A TRMT112 TRMT61A TRMU TSLIG1 TSR1 TTLL1 TTN TUBB2B TUBG1 TVP23B TXNDC9 U2AF1 U2AF2 U2SURP UBA1 UBA3 UBC UBE2B UBE2D4 UBE2I UBE2N UBE2V2 UBE2W UCHL5 UFD1 UPF1 USP14 USP5 VAC14 VBP1 VCP VPS29 VPS35 VPS72 VWDE WDR33 WDR45B XPNPEP1 XPO1 XPR1 YARS1 YEATS4 YJU2 YKT6 YWHAE ZC3H13 ZDHHC11 ZMAT2 ZPR1

Column: pone.0000335.s001.xls-plasmo_combined_ppi_annotated-human_ortholog_s_1
Genes (857): AARS1 ABCB1 ABCB10 ABCE1 ABCF3 ABT1 ACAT1 ACO1 ACSL1 ACSS1 ACTR1A ADA AGFG1 AHCY AHSA1 AIMP1 AK2 AKTIP ALAD ALAS2 ALDOC ALKBH8 ALLC ALS2 AMMECR1 AMPD2 AMT ANAPC10 ANP32B AP1B1 AP1G1 AP1M1 AP1S2 AP4E1 AQP10 AQR ARCN1 ARF1 ARHGAP1 ARIH1 ARL1 ASF1B ASMTL ATG3 ATG7 ATP2A2 ATP5F1A ATP5F1B ATP5F1C ATP6V0A1 ATP6V0B ATP6V0C ATP6V0D1 ATP6V1A ATP6V1B2 ATP6V1C2 ATP6V1D ATP6V1E1 ATP6V1F ATP6V1H ATP9B AURKC AZIN2 B3GNT5 BCAS2 BLM BMS1 BOLA2B BRF1 BRIP1 BRIX1 BTF3L4 BUD13 BUD31 BYSL CACTIN CACYBP CALU CAMK1D CAMK2D CAP1 CAPZA1 CAPZB CARNMT1 CCT2 CCT3 CCT4 CCT5 CCT6A CCT7 CCT8 CDC40 CDC5L CDC6 CDIPT CDK2 CELF2 CERS2 CETN2 CFAP298 CFAP299 CFL1 CHD1 CHMP2A CHMP4B CHMP5 CHPT1 CHURC1-FNTB CIAO1 CIAO2B CLK2 CLPX CLTCL1 CNOT3 CNOT6 CNOT8 CNOT9 COPA COPB1 COPB2 COPG1 COPS2 COPZ1 CORO1C CPOX CPS1 CPSF3 CS CSE1L CSNK2A1 CSTF3 CTPS1 CTSZ CUL1 CWC15 CWC22 CYB5A CYCS CZIB DAAM2 DARS1 DBT DCAF13 DCAKD DCPH1 DCTN5 DDX10 DDX17 DDX18 DDX23 DDX27 DDX39B DDX41 DDX46 DDX56 DDX6 DENR DGKE DHODH DHX15 DHX38 DHX8 DIAPH3 DIMT1 DIS3 DKC1 DLD DLST DMC1 DNAJA1 DNAJB4 DNAJB6 DNAJC16 DNAJC2 DNAJC25 DNAJC8 DNM1L DNPEP DOHH DPH5 DPM1 DRC2 DRG1 DSPP DTD1 DUSP12 DYNC1H1 DYNLL1 DYNLRB2 EDF1 EEF1A1 EEF2 EIF2B1 EIF2B2 EIF2B4 EIF2S1 EIF2S2 EIF2S3 EIF3A EIF3B EIF3C EIF3D EIF3E EIF3I EIF3L EIF4A1 EIF4A3 EIF4E2 EIF5 EIF5A EIF5B ELAC1 ELOVL6 ELP3 EMG1 ENO2 ENTPD1 EPRS1 ERCC1 ERCC2 ERCC3 ERCC5 ERO1A ESF1 ETF1 ETNK1 EXOSC2 EXOSC3 EXOSC4 EXOSC7 EXOSC9 FAF2 FAM133A FAM50B FARSA FBL FDPS FDX1 FECH FEN1 FHIT FKBP5 FLAD1 FRA10AC1 FTSJ1 FTSJ3 FZR1 GABARAPL2 GAPDH GARS1 GCH1 GCLC GDI2 GET3 GFER GFM1 GFPT1 GID8 GK GLRX3 GLUD2 GMPPB GNL2 GOLGA4 GOLGB1 GOLT1B GOT2 GPBP1 GPD1L GPD2 GPI GPN2 GPN3 GRPEL1 GRWD1 GSK3B GSPT2 GSR GTF2B GTF2H2 GTPBP4 GUF1 H2AX H2AZ1 HACD1 HACL1 HAGH HARS1 HDAC2 HELLS HEMK2 HIBCH HINT1 HLTF HOOK1 HORMAD2 HPRT1 HSD17B12 HSP90AA1 HSPA4 HSPA5 HSPA8 HSPA9 HSPE1 IARS1 IDH2 IGBP1 IMP3 IMP4 IMPDH1 IPO5 IRAK4 ISCA2 ISCU ISG20 ISYNA1 ITPA KARS1 KAT8 KCNAB2 KDELR2 KIF11 KIF19 KIF2C KLHDC3 KLHDC4 KLHL18 KPNA6 KPNB1 KRI1 KRR1 LARS1 LDHC LETM1 LIAS LIAT1 LIG1 LIPF LIPT1 LONP1 LPIN2 LSG1 LSM3 LSM4 LSM5 LSM6 LSM7 LSM8 LTA4H LTV1 LUC7L3 MAEA MAGOHB MAK16 MAPK15 MAPRE1 MAT2A MCM2 MCM3 MCM5 MCM6 MCM7 MCTS2 MED31 MEMO1 METAP1 METAP2 METTL14 METTL17 METTL2A METTL3 MFAP1 MMP24OS MNAT1 MOCS3 MON1A MPC1 MPHOSPH10 MRPL15 MRPL17 MRPL2 MRPL3 MRPS12 MRTO4 MSH2 MSH6 MTG1 MTIF2 MTO1 MTREX MYG1 NAA10 NAA15 NAA20 NACAD NADSYN1 NAP1L1 NARS2 NAT10 NCBP2 NDUFAB1 NEK2 NEK4 NEMF NIP7 NKAP NLE1 NLN NMD3 NOL10 NOP2 NOP56 NOP58 NOVA2 NPLOC4 NSA2 NSF NTHL1 NUDT2 NUDT21 NUTF2 OAT OGDHL OLA1 ORC2 OSBPL2 OSGEP OXR1 PA2G4 PABPC1 PABPN1 PANK2 PAPOLG PCID2 PCNA PCYT1B PDCD11 PDCL2 PDE12 PDHA2 PDHB PDIA4 PES1 PFDN2 PGAM2 PGD PGK1 PGM3 PGP PIGC PIGK PIP5K1B PITRM1 PKM PLAA PLCL2 PLPBP PLRG1 PMM2 PMPCA PMPCB PNO1 POC1A POLA1 POLA2 POLD2 POLE POLE2 POLR1A POLR1B POLR1C POLR1D POLR2A POLR2B POLR2C POLR2E POLR2F POLR2G POLR2H POLR2I POLR2J POLR2L POLR3A POLR3B POLR3H POLR3K POP4 PPA1 PPCDC PPIB PPIH PPIL4 PPIP5K1 PPM1B PPP1R7 PPP2R1B PPP3CA PPP3R2 PPP4C PPP5C PPP6C PRDX3 PRDX5 PRG4 PRIM1 PRIM2 PRKACG PRKAR1A PRMT5 PRMT8 PRP4K PRPF18 PRPF19 PRPF31 PRPF38A PRPF38B PRPF40A PRPF6 PRPF8 PRPS2 PSMA1 PSMA2 PSMA3 PSMA4 PSMA5 PSMA7 PSMB1 PSMB2 PSMB4 PSMB5 PSMB6 PSMB7 PSMC1 PSMC2 PSMC3 PSMC4 PSMC5 PSMC6 PSMD1 PSMD12 PSMD13 PSMD14 PSMD2 PSMD3 PSMD4 PSMD6 PSMD7 PSMD8 PSMD9 PSME3 PTBP2 PTCHD1 PTP4A2 PTPA PTPRA PUS1 PWP1 PYCR3 QARS1 RAB11A RAB1A RAB2A RAB43 RAB5A RAB6A RAB7A RABGGTB RAD23A RAD50 RAD51 RAD54L RAN RANBP1 RARS1 RBBP7 RBM19 RBM22 RBM34 RBM39 RBMX2 RBX1 RCC1 RCL1 RDH12 REEP2 REEP6 RFC1 RFC2 RFC3 RFC4 RFC5 RIOK2 RMND1 RNF113A RNGTT RNMT RPA1 RPF1 RPF2 RPL10A RPL13 RPL13A RPL18 RPL18A RPL19 RPL22 RPL23 RPL24 RPL27 RPL27A RPL3 RPL31 RPL32 RPL35 RPL35A RPL36 RPL4 RPL5 RPL6 RPL7A RPL8 RPLP0 RPLP1 RPLP2 RPS10 RPS11 RPS13 RPS14 RPS15 RPS15A RPS16 RPS19 RPS2 RPS20 RPS23 RPS24 RPS3 RPS3A RPS4X RPS5 RPS6 RPS7 RPS8 RPS9 RPSA RRM1 RRM2B RRP36 RRP9 RRS1 RSL24D1 RTF2 RUVBL1 RUVBL2 SAMD15 SAR1A SARS1 SART1 SBDS SCCPDH SCD SCFD1 SCO1 SDAD1 SDHA SDHB SEC11C SEC13 SEC23A SEC24A SEC31B SEC61A1 SEC61G SEC63 SEL1L SET SF1 SF3A1 SF3A2 SF3A3 SF3B1 SF3B2 SF3B3 SF3B4 SHMT2 SIRT5 SLC11A2 SLC20A2 SLC25A28 SLC25A3 SLC26A11 SLC2A1 SLC30A8 SLC35B1 SLC35E2B SLC38A6 SLU7 SMARCA5 SMC1A SMC2 SMC3 SMC4 SMC5 SMC6 SMURF2 SNAP25 SND1 SNIP1 SNRNP200 SNRNP70 SNRPA SNRPD1 SNRPD2 SNRPD3 SNRPF SNRPG SNRPN SNU13 SNW1 SORL1 SPAG16 SPCS3 SPO11 SPTLC2 SRM SRP19 SRP54 SRPK1 SRPRB SRRM1 SRRM2 SRSF1 SRSF4 SSRP1 ST13 STIP1 STK16 STT3B STX16 STX1A STX5 STXBP1 SUCLG1 SUMO3 SUPT16H SUPT5H SYVN1 TARS1 TBC1D5 TBCB TBPL2 TCEA1 TCERG1 TCP1 THG1L TIMM10 TIMM17B TM9SF4 TMBIM6 TMCO4 TMED2 TMED9 TMEM41A TMEM87B TMX3 TOP1MT TOP2B TOP3A TP53RK TPI1 TPT1 TRA2B TRAP1 TRAPPC2 TRAPPC3 TRAPPC5 TRAPPC6B TRIP13 TRMT1 TRMT11 TRMT112 TRMT61A TSLIG1 TSR1 TTLL1 TTN TUBB2B TUBG1 TUBGCP4 TUFM TVP23B TWNK TXN TXNDC9 TXNL4A TYMS TYW1 U2AF1 U2AF2 UBA1 UBA2 UBC UBE2B UBE2D4 UBE2G1 UBE2I UBE2K UBE2M UBE2N UBE2V2 UBE2W UBE4A UBXN2A UCHL3 UFD1 UNG UPF1 URM1 USP14 USP15 UTP3 VAC14 VAPA VBP1 VCP VPS18 VPS26A VPS33A VPS35 VPS45 VPS4B VPS72 VWDE WARS1 WDR26 WDR3 WDR33 WDR36 WDR45B WRAP53 XAB2 XPNPEP1 XPO1 XPR1 XRN2 YARS1 YARS2 YEATS4 YJU2 YKT6 YPEL2 YWHAE ZC3H13 ZDHHC14 ZMAT2 ZNF57 ZPR1
